Paper: PMC12677006
Source: Rummagene, which extracts columns of genes from supplementary tables. Genes are given as human symbols even where the study used another organism, and not in the table's order.

Column: main.nxml-Table_1-Key_GPCR
Genes (5): CCR5 CXCR4 DRD2 GLP1R GPR119
